Source: Rummagene, which extracts columns of genes from supplementary tables. Genes are given as human symbols even where the study used another organism, and not in the table's order.

Genes (499): CHST12, NAA25, LZTR1, WHAMM, ARCN1, ECD, VEGFA, AKAP10, GGA3, PMF1, PPTC7, RMI1, TPK1, TTC16, LONP1, HIPK3, GLS, ANO9, CBX3, TMBIM1, YDJC, TP53BP2, CACUL1, CALCOCO2, SLC75A1, EBLN2, SPRYD4, MEGF9, NF1, PID1, AHCYL2, ACAD10, NR3C2, FLI1, FBXL16, CCDC17, UNC50, BBS1, MIF4GD, MAPKAPK5, POP7, USP8, ZZZ3, RRAGD, EIF2B2, GAB2, CDC16, RUNX3, ELF1, PTGES3, USP1, DNAJC8, ZNF23, COA1, RBM34, SPNS1, ATP1B2, NECAB2, N4BP2L2, ATP9B, GSTM4, RABEP1, LAPTM4A, MYO6, CBS, RNF6, RPL22L1, LMBR1, GINM1, BBS2, APH1A, PWWP2A, NFATC2, DERL3, ZNF28, CLNS1A, COX15, ALG3, DENND6B, ASXL1, EEIG2, GIT2, MFN2, STOML1, COX8A, STK24, RCBTB2, ZFYVE21, HLA-DPB1, CLN8, MAGEF1, AAMP, PAN2, RPL14, TMEM116, SOX4, ZNF664, HNRNPF, CHD2, NEIL2, MSRA, TRAF5, CDK5RAP1, RPS11, STAT6, CXXC1, BAG4, EVI2A, SHISA5, FRAT2, CMKLR1, SUPT3H, PSRC1, PNKD, MRPL55, FARSA, VILL, SWAP70, ITIH4, DNAJC9, DHRS9, E2F5, PPP1R7, CCT6A, SDC4, UNC13D, SAMHD1, ABHD16A, AK6, DEF8, ZFAT, COA5, PISD, ACTR6, PCMT1, CCNJ, IFNGR2, BCL6, SPEN, TMED9, TMEM106C, GID8, RSAD1, LRP1, SURF4, TMEM258, ARL6IP5, CNPY2, DHFR, PSEN2, GTF2E2, FDPS, SLC20A2, ARHGEF2, SLC16A3, PELI3, BLTP1, DYRK1A, AKAP13, SMC2, KLHDC8B, HACL2, GBA1, MLH3, XRN1, RERE, HNRNPAB, RB1, PRRC2A, PARK7, GGCX, THUMPD1, PML, KLHL27, PEX19, FXN, RCN3, UBE2E3, MAP3K7CL, CARS1, CDC42BPA, SLMAP, STAP2, SLC7A6OS, RRP12, DNAJC13, PBLD, RPS10, PLXNB2, RPS18, SLC25A28, DGKQ, ARRDC3, HCN3, RRAS, MARS2, PTER, G6PC3, TMEM127, IMPDH2, KBTBD8, DDX23, PARP10, ROCK2, IBA57, ATP6V0D1, PHF20, PITPNB, ELP3, EPB41L5, CPNE1, RORA, NUCKS1, MIB1, OSGIN1, RFC5, ERI2, TBC1D17, CHPT1, TMA7, MAEA, DDX56, MARK3, BANK1, DEPDC5, RPL22, SMARCC2, DPP3, FAM162A, SYT11, MRPS30, BCL7B, PNKP, SIRT1, TBX6, GAPVD1, RDH10, FBXL17, NRGN, CLK2, SUOX, PTPDC1, IFT46, ADO, LMAN2L, FBXO22, IGFBP3, CBFA2T3, NMRAL1, BEND3, ZNF100, PRF1, NOP14, ZFTRAF1, ZNF805, EIF4ENIF1, DNASE1L3, UBE2K, AUP1, MIIP, HINT1, NADSYN1, PGPEP1, SYK, PSMD6, HSDL1, GPBAR1, HMOX2, USP53, TAF11, PSMB10, PLCD1, CCNL1, SPIN1, PRKAA1, UBXN6, WASF2, YEATS2, ESYT1, RAD54L2, RAP1A, TCN2, UBOX5, WDR35, FEM1B, SH3YL1, WDR75, NSMAF, TUFM, RNF25, IMP3, MYB, RSF1, MAST2, PES1, PPDPF, P4HA1, EIF1AD, RASGEF1B, BNIP1, PDIA3, ZNF282, TTC33, BMP6, USP16, SLC41A1, LIN7A, TAPBP, PHC1, FCRL1, WTAP, HDAC3, FPGS, TTC31, PDCD6IP, ASTN2, SMIM19, CEP170B, ZDHHC14, ARHGAP21, CAMK2G, PPM1B, ZBTB17, MBTPS1, HAUS4, CPD, CATSPER2, HMGCR, PXK, STX3, CTNNA1, RPS26, FLOT2, SLC39A10, SND1, TMEM65, CSTA, SH2B1, DYM, HVCN1, TSNAX, SETBP1, REM2, FAM149B1, XRCC3, TMEM51, EVI2B, NANP, NACA, LRRC14, ABCF2, RNF135, PNPT1, GCNT2, STX7, STAT2, ARF3, PRICKLE1, PHKG1, GTF2H1, XPO1, HMGCL, FMNL1, L3MBTL3, NUP43, CEP104, AKAP8, ZNF430, BAK1, BRD9, DUSP11, SLC12A9, ADRB2, WWP1, ACTR5, PEX14, PDE8A, MPZL1, NAA15, PLXND1, INO80B, ZNF268, MED1, LILRB4, ANXA2, TP53INP1, ENY2, CAMSAP2, LRRC41, NDUFB6, MAP1A, GOLPH3L, ATXN7L3, SDHAF1, PITPNC1, DGAT2, MRPS16, NGDN, PRKCE, KBTBD2, SYCP3, PCTP, ZFP90, TARBP2, AKTIP, RRAS2, HEG1, ZNF589, SHPRH, SIK2, ARFGAP3, ST6GAL1, SREBF1, NDUFAF2, YES1, RBPJ, GUSB, MYL6, ZFP91, TCF7L2, NUDCD3, ZNF91, TOR1AIP1, DLAT, COX6B1, AVL9, PRIM1, TMED4, PLAGL2, ATP6V0A1, SRA1, SERTAD3, ITPKB, SS18L1, SLC2A9, ARID4B, MRPL53, NT5DC1, SLC45A3, TBC1D10B, PLEKHA8, CREB3L2, DRAP1, CBX1, CIRBP, LYZ, NAA60, ZBTB38, PDE9A, RNF41, TNPO1, GPR19, RASA2, DFFA, KLHL24, ERGIC3, DCTPP1, RALBP1, SLC48A1, MGMT, YEATS4, NUP88, ASF1A, GTF2B, NUP54, BAZ2A, TPGS2, DTX3L, AGAP3, PTCH1, NNT, NCR3, NMD3, PDHX, CCDC157, MYL6B, KLHL42, NAMPT, SIN3A, PDE12, NFKBIA, CSTF3, WBP11, JMJD1C, AP3D1, CNEP1R1, EED, NDST2, SLC35A4, MAML2, HAX1, FAM114A2, FCRL3, FCGRT, TIA1, ZBTB22, ESAM, ARPC2, DAP3
Column: ALZ-22-e71798-s003.xlsx-Sheet1-Supplementary_Table_1_Target_genes_used_for_CKD-TRS_calculation

Genes (220): TMED4, UBXN6, ZFP91, ADRB2, SLC25A28, RBPJ, STAT6, CPD, CDC16, TNPO1, KBTBD2, SHISA5, RNF135, GPBAR1, FHIP2A, RPL22, TAPBP, PSMB10, BTN3A2, TMED9, ARPC2, LYZ, GID8, YEATS2, AKTIP, XPO1, EIF2B2, YBX3, MRPS30, STK24, SERTAD3, COA5, TMBIM1, ARL6IP5, PNKD, MPZL1, RPS26, SWAP70, RORA, DFFA, CARS1, SLC35A4, IMP3, DEF8, PCMT1, TPK1, HNRNPAB, ATP6V0A1, SLC16A3, HMGCR, MAEA, FMC1, CHST13, ATP6V0D1, PPDPF, PPM1B, BRD9, ST6GAL1, GTF2B, ZNF786, ARCN1, ELP3, PLAGL2, PLXNB2, TRAF5, HAUS4, DNAJC9, SLC12A9, RRP12, RABEP1, DUSP11, STX3, GAB2, WWP1, RALBP1, FLOT2, PNKP, SMARCC2, SPEN, COX6B1, HVCN1, FCRL3, MBTPS1, HDAC3, SLMAP, NUP88, ROCK2, EBLN2, ABHD16A, SLC75A1, IFNGR2, JMJD1C, PITPNC1, DENND6B, SDHAF1, TP53INP1, TSNAX, SYK, CAMK2G, WTAP, CPNE1, DDX56, DGKQ, MRPL53, HINT1, RPS18, GAPVD1, CNEP1R1, TOR1AIP1, CLNS1A, ANXA2, IMPDH2, SMIM19, AKAP13, ARL16, CREB3L2, ARF3, GGA3, EVI2B, ATXN7L3, FRAT2, DDX23, ENY2, NRGN, PRRC2A, ARID4B, TUFM, PISD, USP16, ESYT1, SIN3A, ITPKB, CDK5RAP1, ZNF430, PRKAA1, TMA7, CCNL1, WBP11, ATP5F1D, DHRS9, GTF2E2, CHPT1, PRF1, STAT2, PRORP, RRAGD, NFKBIA, NUP43, CIRBP, RRAS, TBC1D10B, SURF4, BABAM2, PPP1R7, RPS11, DRAP1, PARK7, GIT2, MYL6, NACA, NUCKS1, TIA1, CTNNA1, EVI2A, DYM, PNP, MAP3K7CL, ZFYVE21, PNPT1, CATSPER2, NDUFB6, RCBTB2, NSMAF, UBE2K, PARP10, RUNX3, HAX1, GUSB, UNC50, COA1, APH1A, TTC31, CBX3, DNAJC8, KATNIP, COQ8A, ARHGEF2, XRN1, DAP3, MEGF9, NGDN, LZTR1, CXXC1, FCGRT, ELF1, MFN2, NCF1, WASF2, COX8A, ERGIC3, GBA1, NAMPT, BBS2, NADSYN1, MSRA, TPGS2, WDR75, KLHL24, TMEM258, BCL6, PPTC7, SND1, UBE2E3, SYT11, RPS10, NT5DC1, RERE, PSMD6, N4BP2L2, DYRK1A
Column: ALZ-22-e71798-s003.xlsx-Sheet1-Unnamed_1

Genes (124): GTF2IRD2, VPS8, POP5, AP3D1, RPS26, MYADML2, DPM2, FBXO22, DRAM2, SULT1A2, FBXO42, RPL9, AFG2B, SPIDR, ODF2L, SNRNP27, PLCD4, ABHD6, TMEM163, SMC2, RSAD1, ZNF786, GCDH, MESD, LONP1, FADS1, AK8, MGMT, NIT2, MCM4, STOML1, KLHL24, PM20D1, SMIM19, SIL1, NPRL3, WDR18, NMRAL1, SURF1, KDM7A, BAK1, SMPD2, SEPTIN1, CORO7, ARF4, DHFR, PIGQ, ITPA, PLAC9, CALR, VPS9D1, TBX6, ARL16, SNF8, MTARC2, CCDC137, DGCR2, RADIL, POLR2J2, UVSSA, SLC1A7, PDLIM4, RHEBL1, ZDHHC24, FBF1, EIF2B2, PPP2R1B, TUFM, PDLIM2, CFAP74, CERS5, IFT88, GGCX, SNORC, DHRS7, FAM193B, C5orf63, C4A, PKD2L1, TMEM50A, ANKRD27, TRMT61A, ATP5IF1, CPSF2, CA12, AMPD3, ZSCAN31, NKAIN1, MAN2C1, RPL7L1, WFIKKN1, POLR2D, BAG6, VWA5B2, ELP3, TRIM65, SHLD2, RMDN1, DNPH1, AKAP8, PISD, FARP2, ARMC1, KPNA1, ZNF589, WDR97, PNKP, SLC39A10, EBPL, PIAS2, CHPT1, APIP, FAM167A, ECE2, MRPS33, ZSCAN29, TMA7, THUMPD1, COA5, SLC4A11, DESI1, IQCN, VILL, CENPP
Column: ALZ-22-e71798-s003.xlsx-Sheet1-Unnamed_2

Paper: PMC13612373
